Paper: PMC7835376 (part 5 of 6)
Gene lists read by software from the paper's tables and supplementary files (Rummagene). Names were converted to human gene symbols, whatever the organism studied; row order is not kept.

Column: 41467_2020_20765_MOESM6_ESM.xlsx-Preserved_-_Mode_P-Ontology
Caption: species using comparisons of RELA ChIP-seq and ATAC-seq data from mouse and cow (Fig. **3**)  Supplementary Data 3
Genes (234): RPL3, UGT2A1, ZNF396, ARHGEF26, FLI1, COPS8, CDC42SE2, ATP10B, ZSWIM4, ZNF618, BCAR1, DCUN1D3, SULT1B1, SMAD1, ARL4C, JAG1, HIVEP2, TCIM, ATP11B, FLRT2, COG6, TXNDC5, DENND3, EPHB4, TRMT5, SGCE, PDE4B, GPR135, VCAM1, SAMSN1, HHEX, ZBTB16, TMEM170B, CEACAM19, FOXO1, FCRL5, ABLIM3, BCAS1, IL31RA, PRKD2, ADGRG6, LSMEM2, AFAP1L1, ZDHHC22, XXYLT1, A3GALT2, MEF2C, MTX2, LYRM1, HNRNPA3, MTMR14, KITLG, SAMD4A, IL1B, ACTBL2, ITGAV, TMCC1, IL6ST, CCDC107, LTA, NREP, ASIC2, NANOS3, REL, RAB44, ACSM6, EXOC6, RUNX2, RHOB, HDAC9, PTPRE, SPTBN5, ZNF608, NFKBIB, GLIS3, PDGFB, PLK2, PIR, NRIP1, HMGA2, NXPE3, DUSP6, CCNL1, INO80C, CREB1, SIRT2, HIF1A, TMEM161B, FGGY, BMAL1, KCNB1, NFKB1, ACKR3, NFKBIL1, ZFP36L1, RAB27B, ADTRP, CD34, SLC12A2, BIRC3, IER2, GPBP1, DUSP10, RPRD1B, DDHD1, CCL2, ACE2, TP53, TNFAIP3, STARD4, ANXA2, ATG16L2, ATG7, CASD1, SLC15A1, PRKRA, PNMA1, DOCK10, HYAL2, KLF2, ADGRF1, TGIF1, PTX3, GPR88, GNAI2, PHLDA1, SGIP1, SMAD3, PRKCH, RAP2B, MKI67, FKRP, RAD51B, RAPGEF6, DOCK9, CDC5L, CD46, CHD9, SCAF8, BLOC1S5, VGLL4, LARS1, MSRB3, PTTG1, FOXB1, TWIST1, CTXN3, CYP17A1, EGFL7, KLF7, FAM124B, GCH1, ADGRF5, IL1A, PTK2, IRF2BPL, ANKDD1A, AAGAB, RBL2, RGS3, PHC2, RBM48, WBP1L, TCF4, MRC2, BCL3, F2R, HLX, NFKBIA, AKR1E2, CDC50B, IDO2, NFKBIZ, CDK6, KLF6, BMP4, TEAD1, TICAM1, HS1BP3, ZNF217, ETV3, PSMA6, TGFBR2, TGM2, ITSN2, CTRB1, HTR3A, ARID1A, ZC3H15, HMGXB4, RELL1, KCNJ1, DAAM1, NEDD1, TNIP1, TRAPPC3, KRR1, LRIG3, JUN, RSU1, ARID3B, SOX2, RPS6KA1, PTMA, SEMA7A, CDK17, SH3RF2, CUL3, PTGIS, MIDEAS, CACNA1A, LSG1, NMUR1, SOX7, CUBN, CEACAM16, AP1M1, MAP3K1, DLGAP1, PDLIM1, PLXND1, CPNE5, RFX3, F2RL2, NRG1, SH3BP4, NNMT, MIER3, CNKSR3, EHD4, MMAA, IFIH1, OSBPL6, TNRC6C

Column: 41467_2020_20765_MOESM6_ESM.xlsx-4_cell-type_shared-Ontology
Caption: species using comparisons of RELA ChIP-seq and ATAC-seq data from mouse and cow (Fig. **3**)  Supplementary Data 3
Genes (1118): LIG3, ZFP36L2, CYP1B1, TMEM273, PLEKHG7, TRH, PKM, PPTC7, MICOS10-NBL1, AMOTL1, WASHC3, PPIAL4A, FGR, NFKBIA, HTRA3, GLIS2, RDM1, RAET1L, BCAR1, PSMB9, TPCN2, PIK3IP1, BAIAP2L2, NRXN2, ERN1, SERPINE1, H4C12, SF3A2, FLT1, TNFSF10, CFAP91, CLIP2, QPCT, P2RY2, DNAJB12, MMAA, CYLD, TNFRSF10C, FOXP4, NDE1, WARS1, MEF2A, BRD2, BTN1A1, BLK, SSTR2, ADGRV1, MTMR2, NFKB2, TP63, KCNJ6, IRF2BP2, PIK3C2B, LAMB3, RASA4B, FCGR1A, NFKBIE, DACH1, REL, PZP, BEAN1, FEZ1, UBE2D3, SLC25A44, SARDH, TNIP2, MB, EPS15, TSPAN18, MGRN1, PHF19, LMNB2, MICAL3, DNMT3A, MAP3K7CL, ELF2, CERT1, TRIM56, TP53, LHX2, SIRT1, NOX3, MEF2C, PARP8, TULP2, TNFAIP2, LIMK2, HIP1, RPIA, ELL2, ATF7IP, BIRC3, DOT1L, MMD, FMNL3, NCAPH, P2RY1, ARID2, SKP1, SH3BGRL2, GPS2, OPTN, RABL3, ANKDD1B, TYK2, IRF1, FJX1, IL1A, BMF, MRPL39, LRIG1, KLB, NCEH1, PRDX2, ICE2, DNAJC10, IRF2, HDAC9, RHD, KLHL5, CD70, XNDC1N, METTL23, SLC25A26, TAPBP, SLC22A2, STXBP3, NEDD9, TM9SF2, ZNRF1, CYTH4, ZNF267, TREX1, TPST2, PFN1, PIWIL4, DNAH1, KIAA1586, GNA15, TK2, PLEC, CDK3, IRAG2, NCK2, ELK3, TRAPPC10, KIF2C, RGMA, KCTD11, NKX6-3, SLC52A2, MRPL54, TNFRSF4, NBPF9, BTN2A1, CCBE1, PHF21A, VASH1, MEX3A, SDR42E2, UMPS, BPHL, SERTAD2, ENO3, ZNF184, SMC3, ZC3H7B, TNFRSF10A, SMAD7, FAM89B, MYBL2, BORCS8-MEF2B, ATXN1, PDGFB, IL32, PPIAL4G, TXNDC11, HIVEP2, TFF3, GPBP1, BMI1, TNFRSF18, PGGT1B, SNRPE, CHCHD6, PHLDA1, NCOA1, FBXW5, RAP2C, HIVEP3, SVIL, DCN, PTAFR, HNRNPL, RAI1, SH3PXD2A, HASPIN, RFC3, MEIG1, PLEKHO1, MITD1, CD28, APBA3, RALGDS, RMI1, CTDP1, ZNF621, SMPD1, NSL1, CS, EXOC3L4, ARL6IP5, CUL4A, PIM3, LHFPL4, ETV3L, USP49, IER3, NEGR1, TRAF1, H4C11, ABCF1, NFKBIZ, KEAP1, RGS8, ITPKC, TMEFF2, TMEM17, RBPJ, GMPR, AK2, B2M, DEPDC5, TMEM88, PRIMA1, SEMA6B, SAE1, EHBP1L1, EML2, DEFB108B, KCTD16, MON2, LRRC37A3, ATG7, AVL9, HIVEP1, ZNF827, GPC1, RAPGEF1, PPM1H, STK11, ATF5, EIF5, ARID5A, MLKL, SRR, RPS3, BIN3, CPSF6, KLF10, CASD1, ALDH8A1, INIP, CYP11A1, NFE2L2, FXN, AP5Z1, CDC7, XRCC2, TICAM1, KMT2E, FGGY, ULBP1, ZBTB1, PRPF39, PTPN2, GUCA1C, ZNRD2, HEXIM1, OAS3, CTIF, NBPF8, NFE2L3, PPP2R5E, CDH13, GNG7, TOMM20, ANKDD1A, SEC24A, PIK3CA, PDE4A, FGL1, TAF4B, MC4R, EEF1A1, SMG7, ELOVL4, MIOS, LRCH3, GPR183, CD58, PERP, RND1, UBE2Z, FBXW10B, FAM3A, SELPLG, LMNA, TOB2, CACNG1, AAGAB, MYL5, CH25H, APLP2, FAM110A, CACNA1E, RAB22A, SRP14, F2RL1, STAT5A, GNA12, COL4A2, LRG1, KCNU1, XPO6, ATP2B1, ITSN2, SLC35F2, H4C9, CIITA, CDK6, ARL2BP, PLXNA1, ASGR2, OST4, HSD17B4, SLC17A5, FAIM, CCNJ, GADD45G, SPTBN1, BICD1, ITGB6, TBL1XR1, MED15, NR1D1, TJAP1, RORA, DBX1, UACA, RFXANK, INO80C, COX7A2, SLC9A4, NOCT, RIC1, TRIO, SLC43A3, CHIC2, ZNF706, EDC4, SLC14A2, NAV2, ATP9B, DDIT4, RMDN2, UXS1, CRELD2, CAMK1G, SRGN, NTN1, TJP2, BHLHE40, IL1B, BORCS8, POLR1H, INCENP, JUNB, FOXD4L6, DOCK10, FYB1, SREBF2, CGAS, COL6A5, USP12, NSFL1C, PHLDA3, GADD45B, HCST, CD81, HLA-DOA, RPL9, CD83, ZC3H12C, FOXF1, EEF2K, SETBP1, ZBTB17, JAGN1, PRRC2C, IFI6, MED27, GTPBP2, COMMD3-BMI1, H3-5, SPRED1, MAFF, DPH1, HINT3, ARL8B, FANCE, GSDMD, SLC35G5, PRELP, DOK4, SOCS1, TMEM119, RBM38, TMEM100, ZFP36L1, FRS2, GRK2, ADGRG5, MPEG1, FCHSD2, AKAP5, CCDC66, KRR1, IL3RA, POLRMT, MTCL3, KCNMB3, CYREN, PDZD2, MAPK6, DDX11, SH2B3, SMNDC1, TNFAIP6, CASP10, RBMS3, UBR4, MR1, EI24, MIER3, CREM, TYMP, ADGRG6, KLF7, BCL2A1, IKBKE, PRKCD, HDAC2, POU5F1B, CDC50A, NFAT5, ATP10B, RAD51B, MICOS10, TRIM36, DRD5, INSL5, IRAK2, TMEM184B, PPP1R15A, NOTCH2, SCYL1, HNRNPUL1, SYNM, ANKMY1, CDC42EP3, RICTOR, ARRDC3, OLIG3, BACC1, STARD10, IL12A, POU2F2, PISD, TMEM156, RFFL, CCL17, WWC1, NFAM1, DDX47, CEACAM16, EBI3, ADAM12, PRXL2B, PDE4B, PTTG2, CP, ZFPM1, RANGAP1, BBC3, EIF2S3, FMOD, KCNJ12, TNMD, EPB41L2, ANK1, TATDN2, MYDGF, MAP7, SHISA5, KRABD4, RIF1, BCL2L14, SHH, ICAM1, C6orf58, CELA3A, HEXIM2, NEURL1, PLPP3, BTBD2, EDN2, NFKBIB, WDR11, ZBTB46, LAMB4, PRPF40B, RNF19B, MEF2B, VMP1, TARBP1, MAP2K3, NMNAT2, CDK17, MGARP, CHD2, P3H2, COQ8B, NAMPT, ZNF239, POLR1F, TNFSF9, S1PR2, IER2, ROPN1L, CPEB2, DNAAF2, TMEM63B, PPP1R15B, CDKN2A, ZNF891, KRTAP5-7, PPARD, GSG1L, VSTM4, OPA1, FSTL3, SUSD1, GPR68, TRPA1, SAR1B, PBX2, STX8, RAPH1, UBA3, ELFN2, PAK1, KRT7, KIFBP, MCL1, MARF1, RBM48, ABCC1, NBPF11, THUMPD3, SLC41A2, CTNNA1, BRAT1, OSBPL11, GPN1, ADAR, TNFRSF10D, DRAM1, ZFAND5, TMEM151B, USE1, POLR2J, DRAM2, DEFB131A, FKBP2, ELOVL6, GPR21, RNF19A, OTULIN, LZIC, PTK6, ZKSCAN8, RASSF8, IFFO2, DDR2, YME1L1, PAN2, ST3GAL2, DIRAS2, ACTA2, ARFRP1, BAZ1A, ENTPD1, ASH1L, PNPLA1, MAD2L1BP, CSF2RA, NEK6, SLC9A3, LYZL1, MRPL30, TFB1M, RTN4, AMPD3, NAT10, TMEM235, CENPO, RELA, NUP153, SLC9A8, CFL2, ARHGEF3, UVRAG, YWHAZ, PCID2, COX18, YIPF5, NCR2, IL18RAP, USP37, ALAS1, RGS16, ZNF281, GNA13, TFIP11, TIFA, TUBD1, CCND1, CCDC124, PELI1, RRP1, CLSTN1, ARHGEF28, MORC1, RPRD2, RNF145, PEX7, ZMIZ1, GHRHR, C6orf62, ZC3H18, TNFSF11, TRPM5, KDM6B, RASSF5, C1orf185, CYP20A1, DAP, PTGER4, ZC3H12A, HNRNPA2B1, MEOX1, ARID1A, OGA, PLAAT1, MAP3K8, PTTG1, HOOK2, BRAF, GHRL, P2RX5, ZFP91, NFATC1, ABCG1, PDCD1LG2, IKZF3, SYCE3, DGLUCY, CCDC28B, TNFSF14, USP3, ASGR1, TMTC2, PIK3R1, TIAM2, VDAC1, RASGRP3, RAB20, CTCFL, LNX1, ZFP36, BCL3, CBLN3, RUSC1, BCAT1, IFIH1, FBN3, SOCS3, LDHD, TP53TG3, AGPAT3, NFKBIL1, STOML1, SLC35B2, CREB1, IFNGR2, SLCO2B1, ADM, MRPS24, KCNN4, TWIST1, CX3CL1, LTA, KDM2A, BACH1, KLRB1, HSPA9, ALCAM, LAMC2, CORO1C, INPP5A, B3GNT5, TMEM39A, TP53BP2, A3GALT2, NIBAN1, MTHFD1, DENND2D, AMZ1, ACTR3, BIRC2, SLCO4A1, SLC45A4, BCL6B, ABTB2, GBGT1, PIK3CD, PWP2, KCNK9, ZDHHC22, CTRB1, ASB2, MYO9B, ZNF365, NR5A2, KRT81, PDGFA, TMCO5A, LPXN, KHDRBS1, RIPK2, CHST11, HSD17B7, GGA3, OLAH, IFT52, MMP9, GPR4, KCNN2, MAP3K11, ZNF396, ITPR2, DYNLT4, AKAP11, ATG16L2, LAMC1, STAT1, DAPK2, SPPL2A, RMP64, MACC1, MYT1L, UQCRC2, YTHDF3, ATXN2, WAC, TMEM95, ZPBP2, SINHCAF, RRP7A, CAVIN2, ARSG, TTLL10, ICOSLG, MRPS7, SLC25A47, BHLHE41, NKPD1, FTH1, TPT1, ST20-MTHFS, FCSK, TNFRSF9, POMP, STX11, HES1, HMGXB4, IL7, ZEB2, H6PD, NXPE3, THRA, ZNF3, SEMA4A, MAS1, PHC2, MKNK2, FBXL6, ZC3H3, UGCG, DTX4, ZC2HC1A, NINJ1, GABPB1, H2BC13, TMC1, GRIN2B, TTLL12, SH3TC1, CBLC, COG1, HLA-A, PIK3CG, EIF5A, APLF, GNPTAB, RPL3, FLOT1, GTF2E1, FAM174B, THOC1, CHRNA9, SHB, B3GNT2, CDC42, ARRDC2, CLDN20, AKR1A1, ARHGEF4, SEMA7A, SLC30A5, ZNF485, AZIN1, BMP8B, NFKB1, HMGA1, ZBTB45, S1PR4, MSC, PRDX1, SREBF1, ETV6, SLC28A3, APOL6, ATP2A3, TMPRSS13, KMT2C, PABPC1, BLVRA, SGCE, VGLL4, GDPD5, OSBPL9, SLC22A1, FRMD8, NADSYN1, EML6, TUBB2A, PTMA, MARCKS, PMAIP1, FGF12, TCHP, CEMIP, CCL5, ANXA7, JMJD6, NANOS3, SNF8, NCOA7, MLLT6, STRBP, RPS27A, SF3B1, DOCK4, ZBTB25, ZNF608, SLC43A2, S100Z, CBLB, PLA2G6, PLIN5, SGK1, RHOH, LRATD2, HECW2, CATSPERQ, CDC37, ABCC6, KCTD4, TTLL7, ARHGEF2, AMER3, ARHGAP21, BTG1, ALDH1B1, ORAI1, TNFAIP3, FSCN1, PNRC1, SLC35H1, NMNAT1, NBN, DIPK2B, TANK, IFNAR1, MAML2, SBNO2, ZNF140, TYW1, PPP1CB, IL23A, SFR1, KLF3, NOG, CD82, CTNNB1, ANP32E, TSPAN6, CAPN2, ATP5ME, RAPGEF6, ANO9, TGFBR3, NRAS, HIC1, RAP2B, AGAP6, NOL12, LGALS1, GRAMD2A, TNFRSF6B, IRF2BPL, SOX2, FAM193A, ARL14EP, DENND3, ATP11B, RBMS1, USP24, GATA5, SIRT2, RNF216, CCT2, MIDEAS, VAV2, SERF1A, CYB561, MOB4, MANBA, ECRG4, PTP4A2, KIAA1217, PSMA6, TTLL8, TRAF2, CDKN2C, BATF3, PPIAL4C, LGALSL, ARHGAP31, ANKRD46, C17orf67, CIP2A, PLA2G4A, PRKAR1B, LRRN3, IL10RA, SGPP1, SGIP1, FANK1, EPPK1, BID, GIT2, MED18, SKAP1, PLB1, SERPIND1, TLE3, STMN2, CFLAR, GPATCH2L, TRAPPC12, NRCAM, CFAP298, TFE3, STARD13, FEM1C, TNNI1, EGF, IL6ST, EFNB2, RFTN2, PIK3CB, RNF126, CCNL1, QTMAN, SLC16A3, TFAP4, SPEN, FBXW7, GATD3, ZNF574, GPR157, SCHIP1, DYRK1A, ZNF703, SLN, NFKBID, FKBP9, TNFAIP8, LCP2, CFAP20, IDE, GRM4, ENC1, KCNMB1, STK17B, ETV4, PLLP, TAP1, PAMR1, TNFRSF14, RPS6KA1, POMC, C1orf115, COMMD3, LOXL1, TRIT1, DZIP3, STK32C, LAD1, MEAF6, SMAD3, MAP3K5, ATAD2B, JUN, CACNA1A, DST, FOXK1, RAB35, EXOC3, IMMP2L, ABHD16B, TTC27, HERC1, ANXA6, AKT1S1, FASN, EYA3, SNUPN, ADCYAP1R1, CERS4, JADE2, MTHFSD, RELB, NAP1L1, MRPL14, TUBB2B, CEACAM19, TRIP4, MCF2L2, CNOT9, EBF1, ZNF605, TNIP1, CPM, LFNG, ENPP6, TMEM53, CDC42SE2, RPS19, USP10, TGFB1, TDRD5, SLC1A4, ARGLU1, STAT4, HOXB1, CSF1, RHOG, SNN, ETV3, TNFRSF10B, MASTL, ETS1, ZSWIM4, IKBKG, FA2H, CCDC107, SQSTM1, EIF4A2, BNIP1, IGF2R, ADO, SRF, FAM163A, ARAP1, ZZEF1, ETV7, PPIF, DUSP5, OR2AT4, NDUFA10, PCNX3, SMG9, CACNG4, TCF7

Column: 41467_2020_20765_MOESM6_ESM.xlsx-HUVEC-specific-Ontology
Caption: species using comparisons of RELA ChIP-seq and ATAC-seq data from mouse and cow (Fig. **3**)  Supplementary Data 3
Genes (1518): FOSL2, VWA3A, COL8A1, MAGI2, S1PR1, KLF14, RAB22A, NDST3, GOLGA7B, H1-2, RPL10L, MBOAT2, LYNX1, TBP, SLC30A10, CXCL8, UQCRC2, MCTP1, GSG1L, SEMA3C, SIRT1, CASP12, GYPA, PCDH18, THSD7B, SMAD9, DIPK2A, POU5F1B, GLRX3, BEST1, PIP5K1B, PCDH17, SIPA1L2, NRP1, FAM9C, HRH4, CTNNA3, GRAMD1B, VIPR2, RHBDD3, HINT3, ACTR3C, LINGO2, PSMA7, ETV1, GPR39, PBDC1, HK2, KCNAB1, PDCD6IP, DDX51, CDH7, PDZRN3, XPOT, COG6, LCN10, ARL4D, ITGA1, SPRY1, LRP1B, SNX19, CWC27, SLCO1C1, GPR176, NOS1, FKBP5, SLC24A3, FEM1A, CD28, RAP2A, ANLN, ANXA3, SLF1, MTPN, PREP, SSR3, CD59, POPDC3, PAK1, STIM2, UBE2R2, TMEM247, ADGRL2, DCBLD2, OSBPL8, NOC4L, VEGFA, ZFYVE9, SSBP4, TBX18, NUF2, SNTB1, PAXIP1, HS3ST5, DRAP1, NETO1, GASK1B, AP1M1, DYNC2H1, CLDN6, KIAA0586, FREM1, MLNR, EPYC, CRIM1, RPLP1, NCK2, CIMAP1D, GOLGA3, THOC6, GAP43, RPRML, SRP68, ZP4, QPCT, TULP1, CHD2, GRAMD2B, HMGCR, SLC38A4, PSMG1, INTS9, PDK1, PCDH20, EGR1, CDYL, ATP2B1, HIKESHI, DNAH5, PPP3CA, CLXN, GBP4, IL7R, UBASH3B, LRRC8D, INPP4B, FRAS1, EPAS1, BCAS1, TRIAP1, ENC1, IL11, ICAM4, RHOB, PPDPFL, ABCB1, EPHA7, ATP4A, CRIPTO, ALX1, ARID1B, DSEL, MGMT, PRKCE, SPCS3, WNT2, GRID2IP, WBP4, LMO7, USP7, UGT2B4, RAPGEF4, IMPG2, KLHL1, NRP2, UBE2H, ADAM28, CDS2, SCYL1, FNIP2, C9orf72, OLIG3, TLR1, IGFBP7, CNKSR3, HEY2, PCDH19, CALB1, UGT2B11, BEAN1, TMEM260, H2AC20, PHYKPL, PHF14, TRIP13, ST7, SCG2, HDDC2, C6orf120, NOVA1, CASP2, TRIQK, ZMIZ1, KDM3B, CDH5, TGFBR2, GRB14, TAOK3, LYPLAL1, MADCAM1, NRF1, POU1F1, ZFAND5, LCMT1, MTNR1B, CWH43, HPS1, TADA2A, KIF16B, ABCB4, FCGR2A, MMRN2, SAMD1, CALM3, ASXL1, CBLB, SVIL, GAB1, LRRN3, CTTNBP2NL, TRAF3IP3, LRMDA, NOTCH4, CRYBA4, SPHKAP, ATP8A2, RRP1B, TTLL12, DPYSL3, MDM4, LRRC53, COL6A3, CRISPLD1, PSD, NUFIP1, TRIM27, CLCN1, ART1, IPO5, PCMTD2, LYPD6, SPATA6, RBCK1, NRCAM, EPM2AIP1, HOXA9, C1GALT1, POT1, ESR2, IQCJ-SCHIP1, EXOC4, TNFAIP3, PROP1, POLE4, RFC5, EXOSC7, F3, RAP1B, TWIST1, ATXN7L3, HSF2BP, RANBP17, ZHX2, LYPD1, THSD7A, LBH, TMEM64, FADD, SNAI2, UBE2E2, MGAT5, EPS15, GJA1, LGI2, GHITM, SLIT3, TIMM8A, ZNF33B, NR1D2, GATC, GRID2, DCT, BMP10, KANK1, THRB, TIPARP, GALNT13, ABCB5, LNX1, ATXN3L, WWC1, LNX2, EEA1, PLXNA1, JPH1, MIS18BP1, ARPP21, DGKB, ENTREP2, CPA6, TUBB, SORL1, MTO1, LCTL, H2AC8, CDH12, TK2, ARID5B, PDE4D, CDH2, LRIG3, PTCHD3, SLC4A7, PBX1, KLF5, EWSR1, TENM2, TTC28, MAF, CDH13, PCCA, SERPINE1, TACSTD2, TBC1D4, GALC, KCND3, ARRDC4, PACRG, SPEF2, SLC39A10, UGT8, ALOX15, PKD2L2, RBM48, PIK3C3, PSMA6, PELP1, TP53TG3B, SMAD7, PLXNA2, SAMSN1, WDR11, ZC3H10, PSD3, GLP1R, GRK2, PODXL, STARD3NL, TCF12, CHN2, PDE4B, CD109, ALDH8A1, CLCN4, PPFIA2, B3GALT2, NRXN1, TCIM, SDK1, DSG1, RASGRP3, SOCS4, CDK5R1, TSHZ2, PHYHIPL, RP1L1, OPN5, NAT2, TUBB8B, DOCK8, TMEM68, HSD17B4, KCNK3, CGNL1, ZNF592, TARDBP, KRTAP19-8, ID2, PELI2, SLC41A3, SLC15A1, LAMB4, CHODL, DENND1B, NREP, ARX, ZDHHC15, NTNG1, DNAH8, PTPRK, B4GALT7, DISC1, DISP1, PIK3R1, KIF18A, UBR5, FLRT3, GGACT, ZC3H18, MCUR1, HAS2, ARID5A, ZZZ3, MMP16, LUZP2, FGFR2, SRGAP3, FLRT2, TUT7, KCNS3, TMPRSS4, VSTM2A, SYNE2, CLVS2, H2AC6, TBC1D2, ZNF692, GLI3, CLINT1, SEC16A, EPB41L4A, GABBR2, ZNF395, LY96, ITGA2, IFT122, DOCK2, ZBED6, ADAM12, LMLN, SCARF2, SHISA2, NHS, HNRNPA3, ELMO1, ING1, CCPG1, COL25A1, FBN2, SNAPC3, DIPK2B, PCSK1, SCRIB, SPDL1, IGF1R, MOCS2, PIK3AP1, MAP9, NXPH2, ISOC1, CDV3, TJP1, SEC16B, RNF182, IZUMO3, GPR52, NR4A2, TMEM26, RAB11A, HIVEP2, RTP3, KLF6, LRRC4C, CROCC, SCML1, TRAF1, GDF6, ZCCHC3, DDI1, SEMA3E, HOXA10, WIF1, F2RL1, SGIP1, ZKSCAN1, PPARGC1A, TNFAIP8, TPST1, NCAM1, TDRD3, CYTIP, TRA2B, PI4KA, SUGCT, TRANK1, FOXD4, CDH19, PTOV1, SNX9, CSMD3, COLEC10, ENG, HEPACAM2, LAS1L, ZNF276, RPS24, LYZL1, PRSS55, DAD1, FUBP1, ELAVL2, CRLS1, MARCKS, OR4E2, DAZL, BTG3, KCNMA1, EDNRA, SERPINE2, PDE3A, TBL1XR1, PIK3R4, SBNO2, SCUBE1, ZNHIT6, FAM20C, CREB5, YIPF5, ATL2, SEC11A, CENPV, FNDC3A, ZNF217, ID1, HNMT, NCOA7, ARL4A, AFF3, PSTPIP2, SMYD2, ZDHHC17, PGGT1B, DAB2IP, LRGUK, WDR1, MECOM, KLF12, TNFRSF11B, CNTNAP3, PARM1, ANXA10, HAUS5, NOX3, ATOH1, ZNF804B, PITRM1, RBL2, SH3BP4, NBN, KCNJ3, DENND3, ADAM30, USP25, CBX3, GATB, GNAI1, MANEA, SLITRK3, CYRIA, ZNF608, AEBP2, SDHC, PDE6A, OR2V2, PRSS12, GNB4, LCOR, CDH11, TMEM9, GPC5, AGTR2, OR6S1, STK17A, ZMAT4, BGLAP, ETS1, DIAPH3, BICRA, AGTPBP1, MS4A6E, USP14, GALR2, RIN2, CSMD1, ING4, CDC27, PTBP2, EOMES, TMEM101, METTL14, TXLNG, MTIF3, PANK3, EFNA5, CLMP, TMEM106A, KCNK2, ALG10B, FRG1, AOPEP, PRMT2, RAC1, PROX1, RNF144A, FOLH1, VAV3, SV2C, HHIP, CTXN3, ACTG2, HEMK2, EDIL3, KCNH3, L3MBTL4, ZNF460, DMAC1, CDC5L, STK3, STMN3, HMGN3, DPP9, ADGRG6, AHRR, ARHGAP18, ST13, HELB, CXCL3, KALRN, PLPP3, CDH23, LMO4, SLC2A6, HOXB5, ST8SIA2, BTC, DKK1, KBTBD8, SCN5A, MEOX2, SERPINB8, SUSD1, ATP6V0E2, LRATD2, H4C4, BOLA1, ETS2, USF3, NDST4, REV1, TMEM268, CACNA2D1, CCDC90B, FTHL17, ZBTB35, RNF141, FOXD2, ETV5, FH, FGF20, CPE, PEX1, KDELR2, KCTD7, SP4, RYR2, TMC5, FST, CES4A, JOSD1, FRMD8, MRPS18B, IQSEC3, EYA4, PLEKHH2, SYAP1, NR3C1, NR2F2, THUMPD3, MRPL13, GMEB2, CAMK1D, GRIN2A, ZFP36L2, STXBP6, ALPP, COL23A1, BET1, OR4D9, HHEX, ARHGAP26, TYRP1, RGS7, TEAD1, KMT2C, KANSL3, DLGAP1, NR5A2, ZNF598, SEMA3A, IFT140, UGCG, HDAC4, SULT1E1, SLX4IP, GOLIM4, PDGFC, WT1, NOL4, RPL31, EML4, MGAT4C, COMMD7, PRSS3, PSMD6, ARHGAP17, LY6H, STXBP4, DACT2, PRICKLE1, SPIRE1, ADD2, FAR2, PLCL2, LRRTM3, ARFGEF1, NFKBIA, IRS2, FAM124B, TOM1L1, RAPGEF3, SPOCK1, MCTP2, BEND5, AGO2, FBXL15, BMP2, ICAM5, ROBO1, VCAM1, TNNI3K, MIB1, CD70, CDKAL1, LMNTD1, GPX4, TMEM167A, RIT2, PARP12, TIMD4, IRS1, RHOT2, RYR3, RNASEH2B, PTGS2, VSNL1, ZNF595, GREM2, ASXL3, MED10, LTBP1, SS18L1, SMAD5, BCHE, H4C3, NRIP1, IL6ST, RUNX1, KCNE4, INHBA, ZNF521, SRGAP1, CHD9, GRIP1, CBLN2, ADAMTS6, MS4A4E, NEBL, SAXO6, NRG3, PMPCA, CACYBP, PMF1-BGLAP, KCTD3, AGPAT4, EEF1A1, ZNF805, NTRK2, SLC48A1, SPRED1, THBS1, MEOX1, NAA11, SLC27A6, PLET1, ZC3H12C, H4C8, SLC12A2, SCN10A, PROKR2, TTLL11, STK24, NPHP3, SHCBP1, PLXNA4, NAGS, PLPP7, EYS, KCTD12, CHST11, TLX3, SLC12A7, SOX12, TBC1D15, PPP1R10, HAPLN1, ETV4, DAOA, CABLES2, ARC, LY6E, APP, RASSF8, GOSR2, HGF, MSN, HNRNPD, EMCN, H4C2, MAFB, API5, NUDT4, GAS1, KIF20B, AUH, TBC1D30, BMPR1A, POU4F2, UTRN, BMAL1, ATP5PF, NOL12, CCL2, NRSN2, KCNQ5, EBF1, BAMBI, FMO3, TRDN, ODF1, SMARCA4, BTK, ASAP2, TTC7A, KSR2, TIMM9, RBMS1, MYLK4, GMDS, KCNJ2, AMPH, DSC1, ZBTB7A, KRAS, SRFBP1, PABPC4L, TNFSF10, HEATR1, ARSJ, FPGS, PKP4, DEFB132, PSCA, FBXO15, PIGB, RBM23, ADGRF4, EXOC6, JAG1, E2F6, USP34, TPTE, NLGN4Y, RUNX2, DACH1, USP48, KDM7A, ZFP64, SLC35F3, NOTCH1, PDC, LDLRAD2, GCNT4, MYF6, SH3KBP1, CHAF1A, UPP2, FHL2, DAPK1, MCM9, HS1BP3, ZMAT1, SUDS3, CYP1B1, TFPI2, SGCD, H2AC11, QKI, GCLC, HLX, SH3GL1, BPNT2, CDH9, GHSR, HACE1, CCZ1B, MZT1, ACBD5, GNG10, STT3B, SPOCK3, SERPINI1, COX4I2, COL5A2, CNOT6, BANK1, CPNE5, CDH18, LHX9, RHCG, MS4A6A, H2BC21, KCNJ15, GCA, BRINP2, EIF4G3, SGK1, TMC1, RANBP6, MINAR1, PHACTR1, MYO5C, RAPGEF2, ETF1, SNX16, ODF2L, KCNH7, GOT2, GATA6, NDUFA10, IRF6, LRRC8C, TNFSF14, BTN3A2, PTPN9, JAKMIP2, FEM1B, CCNJ, ARHGEF28, HTR7, SELENOP, SMARCAD1, RIPK2, OTUD1, USP24, PRR15, FAM13B, FLOT1, TACR3, PPARGC1B, ATRN, TRAM1L1, RPL22L1, LAMA2, PRL, PTPRD, TMCO1, LDLRAP1, CXCL6, HAO1, SLC7A14, BICC1, IL18R1, PTPRQ, VPS26C, ZC3H11A, SLC5A9, ESM1, ACSS3, TMC3, PRKACG, GPCPD1, TLN2, SLC44A3, EXTL3, HS3ST1, ZNF37A, FZD3, TMEM244, AFF2, PSMB1, HTR1F, GJA10, FBXW5, NOTCH2, KIAA1549L, TRPC7, DOK6, BMPR2, NT5E, PRKD3, DPYD, MSX1, SP8, RFPL4B, BDNF, ZDHHC3, EIF3H, EDEM1, DCDC2C, DIO3, OTOS, ANO3, H2AC21, CPVL, FANK1, SEC61G, LCK, FANCC, OSGIN2, B3GAT1, MRPS14, C2CD4B, H2BC11, ST3GAL5, CXCL5, COPS4, DENND4A, SLC12A8, TRIM8, NPAS2, KLRG1, DYNLRB2, ZNF644, CACNA1B, H2AC1, TRIM7, STAC, IGFBPL1, TAF1B, CAB39, CBFB, DAB2, AQP11, ZSWIM4, GPC6, KIAA1217, PIP4K2A, TGIF1, YWHAQ, IFT25, RDH14, PCDH7, HEXIM1, GTPBP6, RASGRP1, SOX4, PHLDA1, OST4, CD180, IL18RAP, ANKLE2, SPTLC2, NFATC1, ESR1, H4C15, CENPE, TBCA, MTRF1, PSME4, PDGFD, HPSE2, CCDC91, RAB28, TLL1, CCN2, MTAP, HMGA2, STEAP4, EGFR, HSPB8, ACTR3B, WSB1, MITF, ABCC4, BLID, RDH10, STAB2, FAM110B, MRC2, TCF21, FAT3, NAP1L5, CTSO, RUFY2, PTK2, IL15, SEMA5A, EXTL2, MSR1, RBBP6, GRM3, CSNK1G3, MEX3D, SMAD6, MYCT1, RASSF9, VMP1, LCLAT1, ADGB, SLC6A6, FOXN3, OPTC, HJV, ME3, ICAM1, MAGEB18, SYK, OR1F1, HNRNPA2B1, PITX2, DUSP14, IGF2, CLASRP, PSAP, KCNK1, EIF3I, SCGN, IDO2, NANOS3, RAB44, HSPA13, PDE12, CCT5, EDN1, NUDT12, CRAMP1, SLC25A6, CRPPA, IDS, MRGPRX2, RASGEF1B, SULT1B1, ENTPD1, GRIA2, COL1A2, SOD3, SARAF, SLC41A2, ABCA13, DNAAF4, MCFD2, CHSY3, CTBP1, GRID1, APCDD1, AGR3, UBE2E1, FRMD1, EBF3, GPR37, RDX, HSF2, EFCAB11, OR4C13, CACFD1, RALYL, CLDN10, STXBP5, MYO1D, CALCR, NAALADL2, OR6B3, KCNQ4, AGAP1, CRB1, PKDCC, SLC2A9, THBS2, LCA5, C5, MKI67, CNGB3, PPIAL4A, SLC38A1, ARHGEF7, H3C3, MEX3B, C8G, COPS8, NEXN, PAK5, TRABD2B, SGPP1, AP3B1, CRTAC1, RBM42, TUBD1, MMRN1, MRGBP, IL3RA, CHCHD6, NR0B1, RARS1, COL6A6, PDE10A, PAFAH1B1, SNX18, VPS9D1, NRSN1, FOXI1, LOX, TMCO5A, OPCML, PPP2R3B, DIS3L2, ASCL1, TP63, SOX21, ATPSCKMT, SP100, GZMK, MBL2, ALCAM, PLEKHM3, TMEM233, INSIG1, LAMP5, SULF1, FOXK1, ADAMTS20, SFSWAP, SRSF3, MLYCD, CCNL1, ELF4, COL24A1, SLC24A1, CHD1, DUSP4, PTHLH, FOXO1, NTM, ADGRV1, NEK7, CLNK, CTLA4, IQGAP2, MS4A4A, TRPS1, AK5, SCN7A, ACTL7B, TAF3, SCLT1, DUSP10, FRK, KRR1, NKAIN2, SPP2, H2AC16, KMT2B, GZMA, FAM171A1, FRG2B, RNF185, LIN28B, TLE3, CLEC2L, HDAC9, CADM1, ACTRT3, KCNMB2, IFNE, SNAP29, DYRK1A, HP1BP3, GALNT7, DTHD1, GKN2, ZDHHC14, KL, SYNE1, CLDN34, KCNS2, SPAG6, GALNT17, SLC40A1, MZT2A, RAB21, NTS, MAN1A1, MTBP, TMEM108, CASK, DEPDC1, EIF3B, AGMO, CPS1, ATP2B4, XPNPEP3, PRICKLE2, CLDN14, PCDH10, ETNPPL, BCKDHB, KRABD4, MTHFS, MACO1, FN1, CHST2, SKIDA1, DENND1A, SCAND3, PLXDC2, HERPUD2, SCHIP1, STAMBP, CDC25C, NKD2, KHDC1, ACSL4, PRDM8, POPDC1, CHIC2, LYN, PTPN14, ELOVL5, SETD4, VEGFC, HFM1, MREG, HIPK2, H3C15, ZMYM4, OTOL1, STAU1, SSU72, RELL1, DYM, TLR5, MAP3K15, PPP2R5C, AOAH, KIRREL3, PSMB6, GTPBP1, LRRN2, LRRN4, TNFSF15, AP1S1, KBTBD6, TRIB3, ABI3BP, EFNB2, AHR, TFAM, GALNTL6, EIF3M, CFAP418, NDST2, STAU2, P3H2, KCTD15, KDM2A, ERG, CITED4, FAM184A, STX18, NRXN3, FAM174A, HTR5A, EPG5, CCDC3, SCN4B, FBXO45, FAM174B, SEMA3D, HNF4G, TANK, PID1, ADAMTS16, SLC35F6, TLE4, EXT1, ARHGAP28, UGT2B7, CHRNA10, BACH2, NYAP2, BRD9, FEM1C, ZNF653, COL3A1, GATA3, MEF2C, TMEM63B, CHAF1B, PKN2, PRDM1, FSCB, KLF4, ROCK2, MEIS2, ANTXR2, IL17C, RUNX1T1, RPS6KC1, STC1, ADGRA3, MYO5A, LRRC7, SLC35B3, SLC38A2, NCKAP5, ENTR1, CHST9, ADAMTS5, ALKBH1, SRI, MEGF11, ISL1, FMN1, RNF217, CNTNAP5, SLC9A9, ITGB8, CHRM2, GRIK2, MS4A2, BFSP2, UGT2B28, GUCY1A1, TMX3, VAPA, AGTR1, AMDHD2, IL33, CLEC19A, COPG2, FTH1, MRPL23, SMURF2, CAST, CNTN3, CEP290, FZD6, RHO, TSBP1, SLITRK6, TIAM1, H4C14, WDHD1, DACH2, ERMN, PIGL, ACOT1, MRGPRX1, GK2, MAP3K1, CTPS1, THEMIS, USP38, LRRC4, MYO16, SI, PCLO, HSBP1, H2BC3, LPIN2, UMPS, PRRX1, ATOH8, LYPD6B, SCN9A, CC2D1B, RNASE4, AKR1E2, PPP2R5E, GADL1, NBPF1, WSB2, ABCD3, FAT1, CHMP4B, ARL4C, DIPK1B, MTX2, NBPF11, AUTS2, TGFA, LGALS1, STARD13, NAA16, PRRC2B, MAT2B, ARRDC3, CTHRC1, MN1, IGFN1, OLFM3, PTX3, OR4F5, DHX35, SCAF8, SUCLG2, SLC16A7, RCN1, ASIC2
